Gene lists read by software from the paper's tables and supplementary files (Rummagene). Names were converted to human gene symbols, whatever the organism studied; row order is not kept.

Genes (50): ABR APOE BCAM CACNA2D3 CACTIN CARD11 CBY2 CCDC88A COL5A1 CRACR2A CTDP1 DCHS2 DENND1B DNAH14 DUSP22 FAM20C FBXL13 FGFR1 GATA4 GNA11 HLA-DQA1 HLA-DQB1 ING5 KCNH4 LPP LRP1B MARCHF1 NECTIN2 NEU2 NR2F2 OR4A5 OR4C12 OR4C13 OR4N2 OTUD3 PARD3B PLA2G4F PRIM2 PSG2 PSG4 PSG5 SLAIN2 SLC5A11 STXBP3 TCAF2 TOMM40 TRIM49B USP3 ZFP62 ZNF717
Column: DAD2-16-e12597-s002.xlsx-SI2-gene-id; DAD2-16-e12597-s002.xlsx-SI2-gene-name

Genes (184): ABCC10 ABLIM2 ACER1 ADAMTS16 ADAMTS17 ADAMTSL1 ADAP1 ADCY9 AIRIM ANAPC10 ANKRD36 ANKRD44 APBB1IP APOE ARHGEF28 ARPP19 ATRN BACH2 BCAM BCAS2 BFSP1 BICRAL BMERB1 BTBD9 CACHD1 CACNA1C CACNA2D1 CAMTA1 CATSPERT CCDC83 CCNA1 CCT6B CD3E CDH13 CDNF CELA1 CFLAR CIMIP6 CMTM7 CNEP1R1 CNTN5 CNTNAP2 CPA6 CPB1 CROCC2 CSMD1 CX3CR1 DCLRE1C DDX4 DEFA5 DENND1B DEPDC1B DHRS2 DLG5 DLGAP2 DMGDH DTNBP1 EGLN3 EIF2B5 EIPR1 ELFN1 EPSTI1 EYA2 EYS EZH1 FAM124A FMN2 FOXP4 GCKR GPC5 HBG2 HDAC5 HDAC9 HDGFL1 HHIP HUNK HYCC2 IL21R IL31RA IMPA1 INO80D ITPR2 JAK2 KCNH1 KCNN4 KCNQ5 KIAA1217 LIPF LIPJ LRRC4C LYPD6 MAP4K3 MCTP1 MFSD11 MICAL3 MMADHC MMP26 MTREX N4BP1 NCOR2 NDUFS1 NECTIN2 NELL1 NHLRC2 NIF3L1 NKAIN3 NKG7 NLGN1 NOL11 NRXN3 OCM2 OR2M2 ORC2 PCBD2 PECR PGAP1 PGBD5 PIEZO2 PIP5K1B PITPNC1 PLAGL1 PLCB1 PLEKHF1 PLPPR5 PMEPA1 POU2AF2 PPP4R2 PTBP2 R3HDM4 RAB11FIP5 RAB3IP RAD54B RASA2 RETREG3 RFC3 RIMS1 RNLS ROBO1 RSPO1 RYR2 SCN8A SEMA3C SEPTIN9 SERPINB8 SGCD SGCZ SH2D6 SLC1A2 SLC38A9 SLCO5A1 SNAPC1 SPPL3 SRGAP3 SRRM4 SULF1 SYT8 TBC1D2 TCF20 TEAD1 TENM3 TENT4A TEX19 TMEM132C TMEM163 TMEM260 TOMM40 TPH2 TRIM5 TRIM9 TRPC6 UBXN7 URI1 USP50 VIRMA VPS13C VPS53 VSTM2L WDFY2 WDR72 WNT5A WWOX WWTR1 ZBTB7C ZDHHC2
Column: DAD2-16-e12597-s002.xlsx-SI4-gene-id

Genes (182): ABCC10 ABLIM2 ACER1 ADAMTS16 ADAMTS17 ADAMTSL1 ADAP1 ADCY9 AIRIM ANAPC10 ANKRD36 ANKRD44 APBB1IP APOE ARHGEF28 ARPP19 ATRN BACH2 BCAM BCAS2 BFSP1 BICRAL BMERB1 BTBD9 CACHD1 CACNA1C CACNA2D1 CAMTA1 CATSPERT CCDC83 CCNA1 CCT6B CD3E CDH13 CDNF CELA1 CFLAR CIMIP6 CMTM7 CNEP1R1 CNTN5 CNTNAP2 CPA6 CPB1 CSMD1 CX3CR1 DCLRE1C DDX4 DEFA5 DENND1B DEPDC1B DHRS2 DLG5 DLGAP2 DMGDH DTNBP1 EGLN3 EIF2B5 EIPR1 ELFN1 EPSTI1 EYA2 EYS EZH1 FAM124A FMN2 FOXP4 GCKR GPC5 HBG2 HDAC5 HDAC9 HDGFL1 HHIP HUNK HYCC2 IL21R IL31RA IMPA1 INO80D ITPR2 JAK2 KCNH1 KCNN4 KCNQ5 KIAA1217 LIPF LIPJ LRRC4C LYPD6 MAP4K3 MCTP1 MFSD11 MICAL3 MMADHC MMP26 MTREX N4BP1 NCOR2 NDUFS1 NECTIN2 NELL1 NHLRC2 NIF3L1 NKAIN3 NKG7 NLGN1 NOL11 NRXN3 OCM2 OR2M2 ORC2 PCBD2 PECR PGAP1 PGBD5 PIEZO2 PIP5K1B PITPNC1 PLAGL1 PLCB1 PLEKHF1 PLPPR5 PMEPA1 POU2AF2 PPP4R2 PTBP2 R3HDM4 RAB11FIP5 RAB3IP RAD54B RASA2 RETREG3 RFC3 RIMS1 RNLS ROBO1 RSPO1 RYR2 SCN8A SEMA3C SERPINB8 SGCD SGCZ SH2D6 SLC1A2 SLC38A9 SLCO5A1 SNAPC1 SPPL3 SRGAP3 SRRM4 SULF1 SYT8 TBC1D2 TCF20 TEAD1 TENM3 TENT4A TEX19 TMEM132C TMEM163 TMEM260 TOMM40 TPH2 TRIM5 TRIM9 TRPC6 UBXN7 URI1 USP50 VIRMA VPS13C VPS53 VSTM2L WDFY2 WDR72 WNT5A WWOX WWTR1 ZBTB7C ZDHHC2
Column: DAD2-16-e12597-s002.xlsx-SI4-gene-name

Paper: PMC11157162
